Paper: PMC11554786
Source: Rummagene, which extracts columns of genes from supplementary tables. Genes are given as human symbols even where the study used another organism, and not in the table's order.

Column: 41408_2024_1181_MOESM1_ESM.docx-2-Gene
Genes (69): SLX4, PARP2, GAB4, RPA2, STAG3, TERT, CARMIL1, LONP2, RPA1, SHQ1, BEST4, NOC3L, MCM4, PXK, TENT4B, PITPNM2, MGA, RPN1, ADAP2, CTCF, ZBTB46, RPAP2, MAX, RAB2B, RTEL1, TYMS, DIS3, PPP1R36, ATXN2, SMYD4, BET1L, PPRC1, PABPC4, SRSF9, CHD1L, SPOCD1, ZSCAN5B, POLI, NAF1, ACYP2, CTC1, SLC2A9, THRB, STN1, MYNN, OCIAD1, TNPO3, DCAF4, CDA, PARP1, POT1, APOE, TERF2, MOB1B, DCAF12, XPO7, SENP7, CSNK2A2, PML, VIRMA, MPHOSPH6, ZFHX3, RFWD3, ZNF462, KITLG, PRDM14, ATM, C11orf65, PSMC3
